Paper: PMC10952680
Source: Rummagene, which extracts columns of genes from supplementary tables. Genes are given as human symbols even where the study used another organism, and not in the table's order.

Column: FEB2-597-933-s001.pdf-6-Enzyme
Genes (11): KDM1A, KDM3A, KDM3B, KDM4A, KDM4B, KDM4D, KDM4E, KDM5C, KDM5D, KDM6B, KDM7A
